Paper: PMC12628571
Source: Rummagene, which extracts columns of genes from supplementary tables. Genes are given as human symbols even where the study used another organism, and not in the table's order.

Column: 40001_2025_3403_MOESM2_ESM.xlsx-Sheet1-Unnamed_1
Genes (25): GPX1 GCLC GPX4 G6PD GSS GPX7 GGT5 GPX3 GSTK1 GSR GGCT GCLM GSTA2 GGT1 GPX2 GSTA3 GGT7 GPX5 GSTA5 GSTM1 ANPEP GGT6 GSTA1 GSTA4 GPX6

Column: 40001_2025_3403_MOESM2_ESM.xlsx-Sheet1-Unnamed_3
Genes (25): GSTZ1 GSTO2 RRM2 IDH1 RRM2B SMS GSTP1 GSTM3 GSTO1 PGD TXNDC12 MGST3 SRM LAP3 GSTT1 RRM1 GSTM4 MGST2 GSTM5 GSTT2 ODC1 IDH2 OPLAH GSTM2 MGST1

Column: 40001_2025_3403_MOESM3_ESM.xlsx-Additional_File_3-Supplementary_Table_3_List_of_30_Prognostic_Genes_Identified_from_Fig_3E
Genes (30): KIFC1 PKM PLK1 PRR11 BIRC5 CCNB1 ADH4 CDT1 RRM2 MMP9 KIF4A ANLN KIF2C TPX2 FOXM1 CDC20 DEPDC1B TTC36 MYBL2 TOP2A TRNP1 TAT PTTG1 NCAPG CENPM CDCA8 ADH1B SLC27A5 NCAPH KIF20A
